Paper: PMC11529036
Source: Rummagene, which extracts columns of genes from supplementary tables. Genes are given as human symbols even where the study used another organism, and not in the table's order.

Column: 40364_2024_Article_677.nxml-Table_1-CRGs
Genes (12): ATP7A, CDKN2A, DLAT, DLD, FDX1, GLS, LIAS, LIPT1, MTF1, PDHA1, PDHB, SLC31A1
